Paper: PMC10057171
Gene lists read by software from the paper's tables and supplementary files (Rummagene). Names were converted to human gene symbols, whatever the organism studied; row order is not kept.

Column: jcm-12-02203.nxml--Nail_Unit_Melanoma
Genes (8): NRAS, KIT, STK11, NF1, BRAF, FGFR3, PIK3CA, EGFR

Column: jcm-12-02203.nxml--Acral_Melanoma
Genes (8): TP53, CDKN2A, TERT, BRAF, NF1, KIT, CDK4, NRAS

Column: jcm-12-02203.nxml--Cutaneous_Melanoma
Genes (8): KIT, PTEN, BRAF, CDKN2A, TP53, NRAS, NF1, TERT
